Source: Rummagene, which extracts columns of genes from supplementary tables. Genes are given as human symbols even where the study used another organism, and not in the table's order.

Genes (6): IRF1, IRF3, IRF4, IRF5, IRF7, IRF8
Column: v1.xml-Table_1-IRF_Member

Paper: PMC13566622
